Paper: PMC12406289
Gene lists read by software from the paper's tables and supplementary files (Rummagene). Names were converted to human gene symbols, whatever the organism studied; row order is not kept.

Column: EVA-18-e70153.nxml-TABLE_2-Gene_name
Genes (29): NFXL1, SAP30L, HMGB2, GRIA2, GRIK5, HOGA1, HM13, PLA2G6, TTC23, LYST, FMNL2, ISCA1, UNC79, CES2, PTPN2, MLH3, SF3B2, ARHGEF38, TIMM9, ANKLE1, CASP7, CYP2B6, IARS1, LRP6, PDIA3, ABCA3, DCTN4, PARD3, NTHL1
